Paper: PMC7875914
Gene lists read by software from the paper's tables and supplementary files (Rummagene). Names were converted to human gene symbols, whatever the organism studied; row order is not kept.

Column: JCMM-25-1750-s002.xlsx-Sheet1-Yuansu450_genelist
Caption: and 64 selected introns of 39 genes that frequently rearranged in solid tumours (Table **S1**)  Table S1  Click here for additional data file
Genes (440): CYLD, CXCR4, RNF43, KMT2C, PAK3, FGF12, EPHA5, PRKACA, TIPARP, PRDM1, AURKB, EPHA7, WEE2, PTK6, GATA1, ABL2, SETD2, PARP4, PIK3CD, BMPR1A, KIT, CDK12, KEAP1, PDGFRA, EPHB1, SOCS1, MPL, MCL1, BCR, RAD51D, FGF10, STK11, PIK3R2, SDHB, MAP3K13, BAP1, FAM135B, NRG1, VHL, KEL, JUN, LZTR1, FANCL, CCN6, RXRA, CCND1, IL7R, CCNE1, KDR, YES1, U2AF1, PRSS1, RAD50, ITK, FEV, NSD1, WEE1, FBXW7, GNAQ, SOX9, BRIP1, CHD4, ZNF217, CSK, CD79A, TNFRSF14, LRP1B, GRIN2A, IGF1R, TET3, IRF4, SLIT2, MAP4K5, FGFR2, MYB, ABL1, CBL, TGFBR2, MYCN, DOT1L, FANCM, TYK2, EMSY, CHD2, NSD2, SPOP, BTK, ARID2, SS18, CYP17A1, ACVR2A, FGF6, PPP2R1A, PBRM1, NF1, RELA, NOTCH2, MAGI2, MST1R, TSC2, FANCE, SUFU, FLT4, CDK4, AR, DICER1, SMARCD1, AXIN1, ARID1B, STAG2, SPTA1, GLI3, FANCC, PTPN11, TCF7L2, ETV4, FANCD2, TBX3, FOXP1, FANCG, BRCA2, RPTOR, ROS1, FGFR3, RECQL, ERRFI1, MTOR, CTNNB1, TSC1, NRAS, RAC1, TERT, GABRA6, SDHD, PIK3CG, MACC1, POLB, NTRK3, EP300, LMO1, IKBKE, BCL2L1, ETV1, RANBP2, KDM6A, PIK3CB, SDHA, TMPRSS2, RB1, MS4A1, FYN, REL, AMER1, RAD51, LCK, ADGRA2, CREB3L1, RUNX1T1, PMS2, CREBBP, MLH1, TNFSF13B, STAT3, LRP1, TGFBR1, FGR, IGF2, BCL2L2, MERTK, CD79B, CDKN2B, KDM5C, PIK3C2B, PLCG2, CDK8, ATM, CHEK1, RHBDF2, FGF3, SOX10, NFE2L2, SPINK1, FGFR4, CREB3L2, JAK2, MDM4, GATA4, FRS2, BTG1, FGF7, RELB, BIRC5, CSF1R, RET, PDCD1LG2, SYK, MED12, CRLF2, ATR, TP53, SRC, IKZF1, JAK1, SMAD2, CDKN1A, FOXL2, IDH2, DAXX, AXL, CFTR, POLD1, PLA2G1B, GRM3, BCOR, MEN1, XRCC2, BCL2, NFKBIA, FGF14, TEK, SMAD3, FANCA, PRKN, FLT1, ERCC1, BRD4, KDM5A, PIK3R1, GLI2, CIC, CRKL, ALK, MYD88, CUL3, FH, XPO1, RAD52, GNA13, MYCL, CCND2, CDKN2C, MITF, ETV5, FOS, ATF1, HGF, FAS, MDM2, KAT6A, ASXL1, GNA11, FGF19, FOXO1, NF2, CDK6, H3-3A, SMO, FGF23, NBN, PKD2, RHOA, APC, COL1A1, UGT1A1, PARP1, NUP93, BCL6, CDH1, TET2, TPMT, KLHL6, XIAP, PIK3CA, TOP2A, NOTCH3, SPEN, NTRK1, SIK1, PARP2, APEX1, TOP1, FEN1, ADAM29, NRG3, ETV6, TNFAIP3, CRBN, TAF1, ZBTB2, MUTYH, IRF2, FANCF, PDGFRB, KMT2D, ARFRP1, EPHA2, PAX5, GATA2, DNMT3A, WT1, ERBB3, PRKDC, BLK, PALB2, GNAS, ARAF, EPCAM, EZH2, NCOA2, BRAF, ZNF703, XRCC3, SRMS, NTRK2, FUS, CTNNA1, CDKN1B, FAT4, HTATIP2, TSHR, AKT2, HSP90AA1, KMT2A, SMAD4, MGMT, RAD51C, RUNX1, SNCAIP, HRAS, AURKA, ROCK1, FGF4, RAD54B, CAMTA1, PTEN, BARD1, HSD3B1, POLE, RAD54L, HCK, CYP2D6, EGFR, RICTOR, CSF1, STAT4, TNK2, STK24, FLT3, CCND3, NKX2-1, NFIB, CHEK2, MSH2, NCOR1, KRAS, IRS2, BRCA1, FLCN, RAF1, VEGFA, SF3B1, NR4A3, PDK1, MEF2B, FLI1, CSNK1A1, CEBPA, AKT1, GSK3B, EPHA3, MAP2K4, PRSS8, PRKCI, HDAC9, ATRX, TFE3, FUBP1, MET, INHBA, GATA6, SSX1, CARD11, AKT3, TENT5C, TET1, QKI, LYN, LRP2, RAD51B, PTK2, SOX2, NPM1, ROCK2, NEK11, SMARCB1, MYC, LIMK1, CTCF, ERG, GATA3, DPYD, PTCH1, ARID1A, RARA, JAK3, BLM, GLI1, CBFB, TNFSF11, TIE1, HNF1A, MSH6, PRKAR1A, FAT3, IDH1, ERBB4, PREX2, PDGFB, RBM10, GID4, BMX, FAT1, SMARCA4, CDKN2A, BCORL1, DDR2, MAP3K1, INPP4B, SDHC, FGFR1, PARP3, CDC73, EGF, MRE11, ZNF750, KDM5B, NOTCH1, AXIN2, NOTCH4, DDR1
